Gene lists read by software from the paper's tables and supplementary files (Rummagene). Names were converted to human gene symbols, whatever the organism studied; row order is not kept.

Genes (310): ABCC4, ABHD14A-ACY1, ACVRL1, ADAMTS19, ADAMTS8, ADAMTSL1, ADCY3, ADD1, ADGRE5, ADRA1B, AHNAK, AHRR, AK5, AKAP17A, AKR1B1, AKR1C1, ALKAL1, AMIGO2, ANK1, ANO1, AQP1, ARHGAP18, ARHGEF28, ARSK, ASNS, ASPH, ATP8B4, ATP9A, BANF1, BEX1, BEX2, BID, BMAL2, BMP2, BTG1, C3, C7, CACYBP, CADM1, CALD1, CCDC50, CCDC68, CCND1, CD4, CD44, CD9, CDC42EP3, CDH13, CDKN1C, CDS2, CEBPB, CEMIP, CEP250, CEP89, CFB, CFI, CHI3L2, CHRNA1, CLEC11A, CNN3, COXFA4L2, CPED1, CRYAB, CRYZL2P-SEC16B, CSGALNACT2, CSRP2, CXCL1, CXCL5, CXCL6, CYB561, CYBRD1, CYP1A1, CYP2S1, CYTL1, DDIT4, DENND2A, DEPP1, DHCR24, DHRS2, DIO2, DMAC1, DNAJB1, DPM3, DPP4, EDIL3, EHF, ELF3, ELFN2, ELN, ENC1, EPB41L5, ERRFI1, EXOC6B, F10, FABP5, FADS1, FAM107B, FBLN1, FGD4, FGF5, FIBIN, FKBP4, FLRT2, FLT1, FMN1, FOS, FOXF1, FTH1, FTL, FYCO1, G0S2, GALNT15, GALNT5, GAS7, H2AZ1, H3-3B, H4C16, HBG1, HBG2, HES1, HES4, HIF1A, HIPK2, HIPK3, HMGA1, HMOX1, HSD17B2, HSPA1A, HSPA1B, HSPA6, HSPB1, HSPB6, HSPD1, HSPE1, HSPH1, ICAM1, ID1, ID2, ID3, IER3, IGF2, IL6, INHBE, INMT, INSC, ITGA11, ITGA2, ITGA3, ITGA6, ITGA8, ITGB5, ITM2C, ITPRID2, KDSR, KLRG1, LAMA4, LDLR, LMO4, LMO7, LPCAT2, LPP, LRCH3, LRIF1, LRRN3, LYPD1, MAN1A2, MAN2A1, MARCKS, MARCKSL1, MCTP2, MDK, MFAP2, MFAP4, MGAT5, MGLL, MIF, MINDY2, MITF, MKNK2, MLXIPL, MOXD1, MPRIP, MRM3, MYH11, MYO10, MYO5A, NAALADL2, NAMPT, NAV1, NCKAP5, NDN, NIPAL3, NOMO2, NPIPB8, NPR3, NPTX1, NR1D1, NSG1, NTN4, NUDT4B, P3H2, PAG1, PALLD, PALM2AKAP2, PARP4, PCYOX1, PDLIM1, PGK1, PHACTR2, PHLDB2, PITX1, PLAT, PLCB4, POSTN, PRKACB, PRKAR2B, PRKD1, PRSS23, PRXL2A, PSG4, PSG5, PTP4A3, PTPN13, PTPRK, PTPRR, PTX3, QPRT, RAB3B, RAI14, RARRES1, RBPJ, REEP3, RFPL4A, RGCC, RRAD, SAA1, SASH1, SAT1, SCN9A, SEMA3C, SEMA6D, SERPINB2, SERPINH1, SFRP1, SLC12A2, SLC14A1, SLC2A1, SLC36A1, SLC39A8, SLC3A2, SLC5A3, SLC9A7, SMURF2, SNAPC1, SOCS1, SOD2, SORT1, SPACA6, SPP1, SPX, SQSTM1, STC2, STEAP3, STIP1, STK32A, STK32B, STOM, STXBP5L, SUSD1, SVIL, TACC1, TAF10, TBX4, TBXAS1, TCIM, TDRD9, TENT5C, TFRC, TGFBR2, TIPARP, TM4SF1, TMEM132A, TMEM200A, TMEM208, TMEM35A, TMTC1, TNC, TNFRSF11B, TNIK, TP53BP1, TRIB3, TRPV2, TUBB3, UACA, UBASH3B, ULBP3, ULK2, VGF, VGLL3, VLDLR, VPS53, WFDC1, WNT16, WWC1, ZBTB20, ZC3H12A, ZDHHC2, ZEB1, ZFAND5, ZSCAN30
Column: 41467_2025_57229_MOESM3_ESM.xlsx-53BP1_OE_DE-IROE_IREV

Genes (24): ADM2, ASNS, COL14A1, COL3A1, COL7A1, CPT1B, GLIPR2, GRIA4, ICA1L, KCTD15, KIAA0408, LIMS3, MMP23B, NOTCH2NLA, OLFML2A, PCDH18, PCK2, PDGFD, PGBD5, PIM1, SEMA6A, SHISA3, UNC5C, URGCP-MRPS24
Column: 41467_2025_57229_MOESM3_ESM.xlsx-53BP1_OE_DE-POE_PIR

Genes (1275): A2M, ABCA2, ABCC10, ABCC5, ABCD1, ABCE1, ABHD12, ABI3BP, ABLIM1, ABLIM3, ABTB2, ACAA1, ACADVL, ACOT11, ACOX1, ACOX2, ACTA2, ACTG2, ADAMTS1, ADAMTS12, ADAMTS2, ADAMTS8, ADAMTSL1, ADAMTSL4, ADCY6, ADCY7, ADGRB2, ADIPOR1, ADM, ADRB2, AEN, AGPAT1, AGPAT5, AGRN, AHNAK2, AK1, AK5, AKAP7, AKAP9, AKR1B1, ALDH3B1, ALKAL1, ALS2CL, ALYREF, AMIGO1, AMPD2, AMPD3, AMPH, ANGPTL2, ANGPTL4, ANKRD10, ANKRD12, ANKRD26, ANKRD34A, ANKRD42, ANLN, ANO1, ANO8, ANOS1, ANP32A, ANP32B, ANPEP, ANXA4, ANXA7, AOX1, AP1B1, AP1S1, AP2M1, AP5Z1, APCDD1, APCDD1L, APLN, APOBEC3C, ARHGAP11A, ARHGAP19, ARHGAP28, ARHGEF28, ARID3A, ARL2BP, ARL5B, ARMCX2, ARMH4, ARSA, ARSK, ASPM, ATAD2, ATAD5, ATF2, ATL2, ATM, ATOSB, ATP13A1, ATP2A3, ATP2B4, ATP6AP1, ATP6V0A1, ATP6V0C, ATP8B2, ATRX, AURKB, AVPI1, B3GAT3, B3GNT9, B4GALT4, BACE1, BAIAP2L1, BAX, BAZ2B, BCAP31, BCL2, BCL2L1, BCL2L13, BCLAF1, BCR, BDNF, BDP1, BIRC5, BLCAP, BLM, BLOC1S2, BMF, BMP4, BORA, BRCA2, BRD3OS, BRSK1, BRWD1, BRWD3, BSDC1, BTBD19, BTBD9, BTG2, BTN2A1, BUB1, BUB1B, C1QTNF1, C21orf58, C6orf89, C7, C8orf88, CA9, CACNA1H, CACNA2D3, CACNG4, CALCOCO1, CALM2, CAMTA2, CAPN1, CAPZA2, CASP8AP2, CASS4, CAVIN2, CBX2, CBX3, CCDC112, CCDC138, CCDC150, CCDC18, CCDC68, CCDC80, CCDC82, CCDC88A, CCDC9B, CCN4, CCNA2, CCNB1, CCNB2, CCNC, CCND1, CCND2, CCND3, CCNF, CCNG1, CCNG2, CCP110, CD248, CD276, CD4, CD44, CD59, CDC20, CDC25C, CDC45, CDCA2, CDCA3, CDCA7, CDCA8, CDIP1, CDK1, CDK5RAP2, CDKN1A, CDKN1B, CDKN2A, CDKN2C, CDKN3, CEBPD, CEBPZ, CEMIP, CENPA, CENPC, CENPE, CENPF, CENPH, CENPK, CENPQ, CENPT, CENPU, CENPW, CEP135, CEP152, CEP162, CEP170B, CEP19, CEP192, CEP290, CEP295, CEP55, CEP57, CEP57L1, CEP70, CEP95, CERCAM, CES1, CES2, CETN3, CHD1, CHML, CHP1, CHPF, CHPF2, CHST7, CIP2A, CIT, CITED2, CKAP2, CKAP2L, CKAP4, CKB, CKS1B, CKS2, CLDN1, CLDN11, CLIP3, CLK1, CLK4, CLPTM1, CMBL, CMKLR2, CNN1, CNTLN, CNTNAP1, CNTRL, COL13A1, COL14A1, COL18A1, COL1A2, COLEC12, COMMD10, COPS2, COPZ2, COQ10B, CORIN, CORO2B, CPA4, CPAP, CPT1C, CRELD1, CRYAB, CSE1L, CSRP2, CTCF, CTDSPL2, CTSA, CTSB, CTSD, CUL5, CUL7, CWF19L2, CXCL12, CXCL8, CYB561, CYB561A3, CYB5R1, CYFIP2, CYRIA, DAB2, DACT1, DAG1, DAGLB, DAZAP1, DBF4, DCBLD2, DCHS1, DCLK2, DDB2, DDIT4, DDR1, DDRGK1, DDX39A, DEK, DENND3, DEPDC1, DEPDC1B, DES, DGKA, DGKQ, DHCR24, DHCR7, DHDDS, DHFR, DHRS1, DIAPH3, DIRAS3, DKK3, DLGAP5, DLK1, DMPK, DNA2, DNAJC5, DNASE1L1, DNASE2, DNMT3B, DNTTIP2, DOCK2, DOK4, DPP3, DPYSL3, DRAM1, DRP2, DTX4, DTYMK, DUSP1, DUSP10, DUSP3, DUSP6, DUT, DYRK1B, E2F2, E2F8, ECM1, ECT2, EDA2R, EDEM2, EEA1, EFEMP2, EFNB1, EGR2, EHD1, EHD2, EHD3, EIF3E, EIF4E, EIF4EBP1, ELMOD2, ELN, ELOVL2, EME2, EML2, ENC1, ENDOD1, ENG, ENO2, ENTPD4, ENTREP3, ENY2, EPB41L1, EPHA2, EPHA4, EPHB2, EPS8L2, ERBB2, ERFE, ERGIC1, ERI2, ERLEC1, ERLIN2, ESPL1, ETAA1, ETHE1, ETS1, EVI5L, EXOSC8, EXT2, EZH2, F2RL2, FADS2, FADS3, FAM110A, FAM219A, FAM76B, FANCD2, FANCM, FAR1, FAS, FBL, FBLN1, FBXL2, FBXO22, FBXO44, FBXO5, FDXR, FEZ1, FGFR1OP2, FGL2, FKBP10, FKBP5, FKBP9, FLNC, FLYWCH1, FN3K, FNDC4, FOXM1, FRZB, FSD1L, FSTL3, FTL, FURIN, G2E3, G6PC3, G6PD, GABARAPL1, GABPA, GADD45A, GAL3ST4, GALNT10, GALNT15, GALNT2, GALNT5, GAMT, GAS2L3, GAS6, GAS7, GATA6, GBA1, GBF1, GCC2, GDE1, GDF15, GEMIN2, GEN1, GFRA1, GGCX, GGH, GKAP1, GLI3, GLRX, GM2A, GMNN, GNG4, GNS, GPALPP1, GPC1, GPER1, GPR108, GPR155, GPRC5A, GPSM2, GRAMD1B, GRAMD1C, GRINA, GSN, GSTK1, GSTM2, GTSE1, GULP1, GYG1, GYS1, H1-0, H1-10, H2AC6, H2AZ1, H2AZ2, H2BC12, H2BC21, H3-3B, H4C3, HAGHL, HAT1, HAUS8, HBEGF, HDGF, HECTD2, HFE, HGSNAT, HHIP, HIC1, HLA-E, HM13, HMGA2, HMGB1, HMGB2, HMGB3, HMGN2, HMGN3, HMMR, HMOX1, HNRNPA1, HNRNPD, HNRNPDL, HNRNPLL, HOOK2, HSD3B7, HSPA13, HSPA2, HSPB6, HSPB8, HSPG2, HTR1B, HUNK, ICAM5, IFFO1, IFT74, IGF2, IGF2R, IGFBP4, IGFBP5, IL17RA, IMPA2, INA, INAFM2, INCENP, ING3, INHBE, INKA2, INPPL1, IPO13, IQCE, IQGAP3, IQSEC2, IRAK4, ISLR, ITGA3, ITGA5, ITGA7, ITGA9, ITGB3, ITGB3BP, JADE1, JMJD1C, JPH2, KCNC4, KCND1, KCNJ2, KCNK6, KCNN2, KCNT2, KCTD15, KDELR1, KDELR3, KDM3A, KIAA0319L, KIAA0513, KIF14, KIF15, KIF18A, KIF18B, KIF1C, KIF20A, KIF20B, KIF22, KIF2C, KIF3C, KIF4A, KIF5B, KIFC1, KIRREL3, KLF4, KNL1, KNTC1, KPNA5, KRR1, KRT15, KRT19, KRT34, KRT7, KRTAP1-5, KRTAP2-3, KSR1, KTN1, LAMB2, LAMC1, LAMC2, LARP7, LAYN, LBH, LBR, LCA5, LCORL, LDAF1, LDLR, LDOC1, LHFPL2, LIF, LIMK2, LIN9, LIPA, LMF2, LMNA, LMNB1, LMNB2, LMO4, LOC728392, LOXL2, LOXL4, LPCAT1, LRIG3, LRP1, LRP10, LRRC15, LRRC40, LRRC41, LRRCC1, LRRN3, LTBP3, LTBP4, LTBR, LTN1, LYNX1, MAB21L2, MAD2L1, MAFK, MAGED1, MAGED2, MAGOH, MAMDC2, MAN1B1, MAN2B2, MAP1A, MAP2K3, MAP3K6, MAPK12, MAPK3, MAPRE3, MARCHF4, MARVELD1, MASP1, MAT2B, MBOAT7, MCFD2, MCOLN1, MDK, MDM2, MEAK7, MELK, MEOX1, METRN, MEX3A, MEX3B, MFAP2, MFAP4, MFGE8, MFSD1, MGARP, MGAT5, MGLL, MIB2, MICA, MIER2, MIMS2, MINK1, MIS18A, MIS18BP1, MLKL, MLLT11, MLPH, MME, MMP11, MMP19, MN1, MND1, MNS1, MOAP1, MOGS, MORC3, MPHOSPH9, MPZL1, MROH1, MRPL1, MSC, MSMO1, MTHFR, MTMR11, MVP, MXD3, MXD4, MXRA8, MYBL2, MYC, MYEOV, MYH10, MYH11, MYO18A, MYPN, MZT1, NABP1, NACC2, NADSYN1, NAGLU, NALF1, NASP, NAV2, NBDY, NCAPD2, NCAPD3, NCAPG2, NCAPH, NCDN, NCEH1, NCKAP5L, NCLN, NCSTN, NDC80, NDN, NDRG3, NDRG4, NDST1, NEDD1, NEK2, NEO1, NETO2, NEURL1B, NEXN, NFE2L1, NFYB, NIBAN1, NID2, NIPAL2, NIPAL3, NIPAL4, NIPSNAP1, NISCH, NKX3-1, NLGN2, NLRX1, NME3, NMNAT1, NMNAT2, NNAT, NOL3, NOL6, NOMO1, NOMO3, NOTCH3, NPAT, NPC1, NPDC1, NPR2, NPTX1, NRBP2, NRG1, NSD2, NSF, NT5E, NTNG1, NTSR1, NUAK1, NUCB1, NUDT1, NUF2, NUMB, NUP107, NUPR1, NXN, NXT2, NYNRIN, OAS3, OGDH, OLFML2A, OSBPL10, OSBPL3, OSCP1, OSGIN1, OTUD6B, OXTR, P3H2, P3H3, P4HA2, P4HTM, PAFAH2, PALLD, PAMR1, PAPPA, PAPSS2, PAQR7, PARPBP, PATZ1, PAXBP1, PBK, PCDH1, PCDHGA12, PCDHGA2, PCDHGA4, PCDHGB5, PCGF5, PCSK7, PCYOX1, PCYT1A, PCYT2, PDGFRA, PDLIM3, PDS5B, PEA15, PEAR1, PELI2, PERP, PEX19, PEX6, PFKM, PFN2, PGAP6, PGBD5, PGGHG, PGPEP1, PHF14, PHF19, PHF3, PHGDH, PHIP, PHLDA3, PHLDB2, PHLDB3, PI4KB, PIBF1, PID1, PIDD1, PIEZO1, PIF1, PIGO, PIK3IP1, PIM1, PIMREG, PINK1, PITPNM3, PKN3, PLA2G15, PLAT, PLAU, PLBD2, PLEKHB2, PLEKHG5, PLEKHO2, PLIN3, PLK1, PLK3, PLK4, PLOD3, PLPPR2, PLXNA2, PLXNA3, PLXNB2, PLXNB3, PMS1, PNPLA2, PNPLA6, PNPO, PODXL, POFUT2, POLD4, POMT1, POSTN, POT1, PPIG, PPIH, PPIL3, PPIL4, PPIP5K2, PPP1R16A, PPP2R5B, PPP6R2, PRAF2, PRAG1, PRC1, PRDM6, PRDX6, PRICKLE1, PRKCD, PRR11, PRSS23, PSD4, PSG4, PSG5, PSIP1, PSRC1, PSTPIP2, PTBP2, PTGIS, PTMA, PTN, PTPRM, PTTG1, PVR, PXMP2, PYGB, QSOX1, RAB11FIP5, RAB36, RAB3B, RAB40B, RAB5B, RAB7B, RABGGTA, RAC2, RACGAP1, RAD21, RAD51AP1, RANBP1, RARRES2, RASGRP3, RASL12, RASSF2, RASSF7, RB1CC1, RBBP8, RBMS2, RBMX, RBP1, RCC1, RDH10, REEP2, RESF1, RETSAT, RGCC, RGS4, RHBDD2, RHBDF1, RHOB, RHOU, RICTOR, RIF1, RIN1, RIPOR2, RLIG1, RNASEH2B, RNF123, RNF14, RNF19B, RNF217, RNF41, RO60, RPA3, RPAP3, RPF2, RPL35, RPL36A, RPL39L, RPS24, RPS25, RPS27L, RRM2B, RSL24D1, RSRC2, RTCA, RTKN2, RTL8C, RTN4, RUSC1, RUSC2, S1PR1, SACK1D, SACK1G, SACS, SAP30, SAPCD2, SARDH, SASS6, SAT1, SCD5, SCG2, SCLT1, SCN4B, SCN7A, SCUBE3, SDC1, SELENON, SELPLG, SEMA3B, SEMA3F, SEMA4D, SEMA6A, SEMA6D, SEPHS1, SEPTIN7, SEPTIN9, SERINC2, SERINC3, SERINC5, SERPINB2, SERPINB7, SERPINE1, SERPINF1, SERPING1, SESN1, SESN2, SET, SF3B6, SFPQ, SFRP1, SGIP1, SGK1, SGO1, SGO2, SGSH, SH3RF1, SH3TC2, SHANK2, SHC1, SHF, SHROOM2, SIDT2, SIL1, SIRT2, SIX1, SKA3, SKIC2, SKIL, SLC10A3, SLC12A4, SLC16A2, SLC16A4, SLC17A5, SLC17A9, SLC20A1, SLC22A4, SLC25A40, SLC26A11, SLC2A10, SLC35C1, SLC35E1, SLC35G2, SLC36A1, SLC38A12, SLC38A7, SLC39A13, SLC41A1, SLC44A2, SLC4A11, SLC4A2, SLC52A2, SLC75A1, SLC7A2, SLC9A1, SLC9A7, SLC9B2, SLK, SMAD1, SMC2, SMC3, SMC4, SMC6, SMCHD1, SMPD1, SMURF2, SNPH, SNRPD1, SNRPG, SNRPN, SNX29, SORL1, SOX11, SOX4, SOX9, SP3, SPAG5, SPARC, SPATA18, SPC25, SPDL1, SPHK1, SPON2, SPRED3, SPRY4, SPTAN1, SRFBP1, SRSF3, SRSF4, SSH3, SSRP1, ST6GALNAC3, STAG2, STAT2, STC1, STEAP3, STIM1, STK38L, STMN1, STOM, STRBP, STX12, STXBP1, SUB1, SULF1, SULF2, SUMF2, SUN2, SUZ12, SVIP, SYNE2, SYNGR2, SYT12, SYTL2, SYTL3, TAF13, TAPBP, TBC1D2, TBKBP1, TBL1XR1, TCEA3, TCF21, TCF4, TCF7L1, TCIRG1, TCTA, TCTN2, TCTN3, TEAD4, TET3, TEX30, TFPI2, TGIF2, TGM2, THBS3, THOC2, THOC6, THSD1, TICRR, TIMP1, TK1, TLNRD1, TM7SF2, TM7SF3, TM9SF4, TMBIM1, TMEM102, TMEM106A, TMEM119, TMEM123, TMEM130, TMEM132B, TMEM175, TMEM184B, TMEM219, TMEM25, TMEM255B, TMEM39B, TMEM63A, TMEM63B, TMPO, TMSB15A, TMTC1, TMTC2, TMTC3, TNC, TNFAIP1, TNFAIP6, TNFRSF10A, TNFRSF10B, TNFRSF10C, TNFRSF10D, TNFRSF19, TNFSF18, TOB1, TOM1, TOM1L2, TOP2A, TP53I11, TP53I3, TP53INP1, TP53INP2, TPCN1, TPP1, TPR, TPRG1L, TPRKB, TPX2, TRA2B, TRAIP, TRAK1, TRANK1, TRAPPC14, TRIM22, TRIM55, TRIP13, TRMT10A, TRNP1, TRO, TROAP, TRPM4, TRPV2, TSPAN10, TSPAN13, TSPAN18, TSPAN2, TSPAN9, TTC33, TTK, TUBA4A, TUBB2A, TUBG2, TWF1, TWIST1, TYW3, UBA6, UBALD2, UBE2C, UBE2D1, UBE2S, UBE2T, UCHL5, UHRF1, ULBP2, UNC13B, UNC5C, UNC93B1, USP1, USP16, USP28, VAMP2, VAT1, VAT1L, VCAM1, VCP, VEGFA, VEGFC, VPS13A, VPS13C, VPS50, VPS9D1, VRK1, VSIR, VWA5A, VWCE, WASHC4, WBP2, WEE1, WIPI1, WNK4, WNT16, WNT2, WNT5B, WNT7B, WWC1, XYLT2, YEATS4, YIPF3, YPEL2, ZBTB11, ZBTB14, ZBTB4, ZBTB41, ZBTB47, ZBTB7B, ZC3H15, ZDHHC5, ZDHHC9, ZEB1, ZGRF1, ZMAT3, ZMYM1, ZNF146, ZNF22, ZNF267, ZNF292, ZNF300, ZNF395, ZNF503, ZNF519, ZNF638, ZNF644, ZNF678, ZNF680, ZNF853, ZNF92, ZNF93, ZSCAN18, ZWINT
Column: 41467_2025_57229_MOESM3_ESM.xlsx-MDM2i_IMR90_DE-PRG_P

Genes (1277): A2M, ABCA2, ABCC10, ABCC5, ABCD1, ABCE1, ABHD12, ABI3BP, ABLIM1, ABLIM3, ABTB2, ACAA1, ACADVL, ACOT11, ACOX1, ACOX2, ACTA2, ACTG2, ADAMTS1, ADAMTS12, ADAMTS2, ADAMTS8, ADAMTSL1, ADAMTSL4, ADCY6, ADCY7, ADGRB2, ADIPOR1, ADM, ADRB2, AEN, AGPAT1, AGPAT5, AGRN, AHNAK2, AK1, AK5, AKAP7, AKAP9, AKR1B1, ALDH3B1, ALKAL1, ALS2CL, ALYREF, AMIGO1, AMPD2, AMPD3, AMPH, ANGPTL2, ANGPTL4, ANKRD10, ANKRD12, ANKRD26, ANKRD34A, ANKRD42, ANLN, ANO1, ANO8, ANOS1, ANP32A, ANP32B, ANPEP, ANXA4, ANXA7, AOX1, AP1B1, AP1S1, AP2M1, AP5Z1, APCDD1, APCDD1L, APLN, APOBEC3C, ARHGAP11A, ARHGAP19, ARHGAP28, ARHGEF28, ARID3A, ARL2BP, ARL5B, ARMCX2, ARMH4, ARSA, ARSK, ASPM, ATAD2, ATAD5, ATF2, ATL2, ATM, ATOSB, ATP13A1, ATP2A3, ATP2B4, ATP6AP1, ATP6V0A1, ATP6V0C, ATP8B2, ATRX, AURKB, AVPI1, B3GAT3, B3GNT9, B4GALT4, BACE1, BAIAP2L1, BAX, BAZ2B, BCAP31, BCL2, BCL2L1, BCL2L13, BCLAF1, BCR, BDNF, BDP1, BIRC5, BLCAP, BLM, BLOC1S2, BMF, BMP4, BORA, BRCA2, BRD3OS, BRSK1, BRWD1, BRWD3, BSDC1, BTBD19, BTBD9, BTG2, BTN2A1, BUB1, BUB1B, C1QTNF1, C21orf58, C6orf89, C7, C8orf88, CA9, CACNA1H, CACNA2D3, CACNG4, CALCOCO1, CALM2, CAMTA2, CAPN1, CAPZA2, CASP8AP2, CASS4, CAVIN2, CBX2, CBX3, CCDC112, CCDC138, CCDC150, CCDC18, CCDC68, CCDC80, CCDC82, CCDC88A, CCDC9B, CCN4, CCNA2, CCNB1, CCNB2, CCNC, CCND1, CCND2, CCND3, CCNF, CCNG1, CCNG2, CCP110, CD248, CD276, CD4, CD44, CD59, CDC20, CDC25C, CDC45, CDCA2, CDCA3, CDCA7, CDCA8, CDIP1, CDK1, CDK5RAP2, CDKN1A, CDKN1B, CDKN2A, CDKN2C, CDKN3, CEBPD, CEBPZ, CEMIP, CENPA, CENPC, CENPE, CENPF, CENPH, CENPK, CENPQ, CENPT, CENPU, CENPW, CEP135, CEP152, CEP162, CEP170B, CEP19, CEP192, CEP290, CEP295, CEP55, CEP57, CEP57L1, CEP70, CEP95, CERCAM, CES1, CES2, CETN3, CHD1, CHML, CHP1, CHPF, CHPF2, CHST7, CIP2A, CIT, CITED2, CKAP2, CKAP2L, CKAP4, CKB, CKS1B, CKS2, CLDN1, CLDN11, CLIP3, CLK1, CLK4, CLPTM1, CMBL, CMKLR2, CNN1, CNTLN, CNTNAP1, CNTRL, COL13A1, COL14A1, COL18A1, COL1A2, COLEC12, COMMD10, COPS2, COPZ2, COQ10B, CORIN, CORO2B, CPA4, CPAP, CPT1C, CRELD1, CRYAB, CSE1L, CSRP2, CTCF, CTDSPL2, CTSA, CTSB, CTSD, CUL5, CUL7, CWF19L2, CXCL12, CXCL8, CYB561, CYB561A3, CYB5R1, CYFIP2, CYRIA, DAB2, DACT1, DAG1, DAGLB, DAZAP1, DBF4, DCBLD2, DCHS1, DCLK2, DDB2, DDIT4, DDR1, DDRGK1, DDX39A, DEK, DENND3, DEPDC1, DEPDC1B, DES, DGKA, DGKQ, DHCR24, DHCR7, DHDDS, DHFR, DHRS1, DIAPH3, DIRAS3, DKK3, DLGAP5, DLK1, DMPK, DNA2, DNAJC5, DNASE1L1, DNASE2, DNMT3B, DNTTIP2, DOCK2, DOK4, DPP3, DPYSL3, DRAM1, DRP2, DTX4, DTYMK, DUSP1, DUSP10, DUSP3, DUSP6, DUT, DYRK1B, E2F2, E2F8, ECM1, ECT2, EDA2R, EDEM2, EEA1, EFEMP2, EFNB1, EGR2, EHD1, EHD2, EHD3, EIF3E, EIF4E, EIF4EBP1, ELMOD2, ELN, ELOVL2, EME2, EML2, ENC1, ENDOD1, ENG, ENO2, ENTPD4, ENTREP3, ENY2, EPB41L1, EPHA2, EPHA4, EPHB2, EPS8L2, ERBB2, ERFE, ERGIC1, ERI2, ERLEC1, ERLIN2, ESPL1, ETAA1, ETHE1, ETS1, EVI5L, EXOSC8, EXT2, EZH2, F2RL2, FADS2, FADS3, FAM110A, FAM219A, FAM76B, FANCD2, FANCM, FAR1, FAS, FBL, FBLN1, FBXL2, FBXO22, FBXO44, FBXO5, FDXR, FEZ1, FGFR1OP2, FGL2, FKBP10, FKBP5, FKBP9, FLNC, FLYWCH1, FN3K, FNDC4, FOXM1, FRZB, FSD1L, FSTL3, FTL, FURIN, G2E3, G6PC3, G6PD, GABARAPL1, GABPA, GADD45A, GAL3ST4, GALNT10, GALNT15, GALNT2, GALNT5, GAMT, GAS2L3, GAS6, GAS7, GATA6, GBA1, GBF1, GCC2, GDE1, GDF15, GEMIN2, GEN1, GFRA1, GGCX, GGH, GKAP1, GLI3, GLRX, GM2A, GMNN, GNG4, GNS, GPALPP1, GPC1, GPER1, GPR108, GPR155, GPRC5A, GPSM2, GRAMD1B, GRAMD1C, GRINA, GSN, GSTK1, GSTM2, GTSE1, GULP1, GYG1, GYS1, H1-0, H1-10, H2AC6, H2AZ1, H2AZ2, H2BC12, H2BC21, H3-3B, H4C3, HAGHL, HAT1, HAUS8, HBEGF, HDGF, HECTD2, HFE, HGSNAT, HHIP, HIC1, HLA-E, HM13, HMGA2, HMGB1, HMGB2, HMGB3, HMGN2, HMGN3, HMMR, HMOX1, HNRNPA1, HNRNPD, HNRNPDL, HNRNPLL, HOOK2, HSD3B7, HSPA13, HSPA2, HSPB6, HSPB8, HSPG2, HTR1B, HUNK, ICAM5, IFFO1, IFT74, IGF2, IGF2R, IGFBP4, IGFBP5, IL17RA, IMPA2, INA, INAFM2, INCENP, ING3, INHBE, INKA2, INPPL1, IPO13, IQCE, IQGAP3, IQSEC2, IRAK4, ISLR, ITGA3, ITGA5, ITGA7, ITGA9, ITGB3, ITGB3BP, JADE1, JMJD1C, JPH2, KCNC4, KCND1, KCNJ2, KCNK6, KCNN2, KCNT2, KCTD15, KDELR1, KDELR3, KDM3A, KIAA0319L, KIAA0513, KIF14, KIF15, KIF18A, KIF18B, KIF1C, KIF20A, KIF20B, KIF22, KIF2C, KIF3C, KIF4A, KIF5B, KIFC1, KIRREL3, KLF4, KNL1, KNTC1, KPNA5, KRR1, KRT15, KRT19, KRT34, KRT7, KRTAP1-5, KRTAP2-3, KSR1, KTN1, LAMB2, LAMC1, LAMC2, LARP7, LAYN, LBH, LBR, LCA5, LCORL, LDAF1, LDLR, LDOC1, LHFPL2, LIF, LIMK2, LIN9, LIPA, LMF2, LMNA, LMNB1, LMNB2, LMO4, LOXL2, LOXL4, LPCAT1, LRIG3, LRP1, LRP10, LRRC15, LRRC40, LRRC41, LRRCC1, LRRN3, LTBP3, LTBP4, LTBR, LTN1, LYNX1, MAB21L2, MAD2L1, MAFK, MAGED1, MAGED2, MAGOH, MAMDC2, MAN1B1, MAN2B2, MAP1A, MAP2K3, MAP3K6, MAPK12, MAPK3, MAPRE3, MARVELD1, MASP1, MAT2B, MBOAT7, MCFD2, MCOLN1, MDK, MDM2, MEAK7, MELK, MEOX1, METRN, MEX3A, MEX3B, MFAP2, MFAP4, MFGE8, MFSD1, MGARP, MGAT5, MGLL, MIB2, MICA, MIER2, MIMS2, MINK1, MIS18A, MIS18BP1, MLKL, MLLT11, MLPH, MME, MMP11, MMP19, MN1, MND1, MNS1, MOAP1, MOGS, MORC3, MPHOSPH9, MPZL1, MROH1, MRPL1, MSC, MSMO1, MT-ND5, MT-ND6, MTHFR, MTMR11, MVP, MXD3, MXD4, MXRA8, MYBL2, MYC, MYEOV, MYH10, MYH11, MYO18A, MYPN, MZT1, NABP1, NACC2, NADSYN1, NAGLU, NALF1, NASP, NAV2, NBDY, NCAPD2, NCAPD3, NCAPG2, NCAPH, NCDN, NCEH1, NCKAP5L, NCLN, NCSTN, NDC80, NDN, NDRG3, NDRG4, NDST1, NEDD1, NEK2, NEO1, NETO2, NEURL1B, NEXN, NFE2L1, NFYB, NIBAN1, NID2, NIPAL2, NIPAL3, NIPAL4, NIPSNAP1, NISCH, NKX3-1, NLGN2, NLRX1, NME3, NMNAT1, NMNAT2, NNAT, NOL3, NOL6, NOMO1, NOMO2, NOMO3, NOTCH3, NPAT, NPC1, NPDC1, NPEPL1, NPR2, NPTX1, NRBP2, NRG1, NSD2, NSF, NT5E, NTNG1, NTSR1, NUAK1, NUCB1, NUDT1, NUF2, NUMB, NUP107, NUPR1, NXN, NXT2, NYNRIN, OAS3, OGDH, OLFML2A, OSBPL10, OSBPL3, OSCP1, OSGIN1, OTUD6B, OXTR, P3H2, P3H3, P4HA2, P4HTM, PAFAH2, PALLD, PAMR1, PAPPA, PAPSS2, PAQR7, PARPBP, PATZ1, PAXBP1, PBK, PCDH1, PCDHGA12, PCDHGA2, PCDHGA4, PCDHGB5, PCGF5, PCSK7, PCYOX1, PCYT1A, PCYT2, PDGFRA, PDLIM3, PDS5B, PEA15, PEAR1, PELI2, PERP, PEX19, PEX6, PFKM, PFN2, PGAP6, PGBD5, PGGHG, PGPEP1, PHF14, PHF19, PHF3, PHGDH, PHIP, PHLDA3, PHLDB2, PHLDB3, PI4KB, PIBF1, PID1, PIDD1, PIEZO1, PIF1, PIGO, PIK3IP1, PIM1, PIMREG, PINK1, PITPNM3, PKN3, PLA2G15, PLAT, PLAU, PLBD2, PLEKHB2, PLEKHG5, PLEKHO2, PLIN3, PLK1, PLK3, PLK4, PLOD3, PLPPR2, PLXNA2, PLXNA3, PLXNB2, PLXNB3, PMS1, PNPLA2, PNPLA6, PNPO, PODXL, POFUT2, POLD4, POMT1, POSTN, POT1, PPIG, PPIH, PPIL3, PPIL4, PPIP5K2, PPP1R16A, PPP2R5B, PPP6R2, PRAF2, PRAG1, PRC1, PRDM6, PRDX6, PRICKLE1, PRKCD, PRR11, PRSS23, PSD4, PSG4, PSG5, PSIP1, PSRC1, PSTPIP2, PTBP2, PTGIS, PTMA, PTN, PTPRM, PTTG1, PVR, PXMP2, PYGB, QSOX1, RAB11FIP5, RAB36, RAB3B, RAB40B, RAB5B, RAB7B, RABGGTA, RAC2, RACGAP1, RAD21, RAD51AP1, RANBP1, RARRES2, RASGRP3, RASL12, RASSF2, RASSF7, RB1CC1, RBBP8, RBMS2, RBMX, RBP1, RCC1, RDH10, REEP2, RESF1, RETSAT, RGCC, RGS4, RHBDD2, RHBDF1, RHOB, RHOU, RICTOR, RIF1, RIN1, RIPOR2, RLIG1, RNASEH2B, RNF123, RNF14, RNF19B, RNF217, RNF41, RO60, RPA3, RPAP3, RPF2, RPL35, RPL36A, RPL39L, RPS24, RPS25, RPS27L, RRM2B, RSL24D1, RSRC2, RTCA, RTKN2, RTL8C, RTN4, RUSC1, RUSC2, S1PR1, SACK1D, SACK1G, SACS, SAP30, SAPCD2, SARDH, SASS6, SAT1, SCD5, SCG2, SCLT1, SCN4B, SCN7A, SCUBE3, SDC1, SELENON, SELPLG, SEMA3B, SEMA3F, SEMA4D, SEMA6A, SEMA6D, SEPHS1, SEPTIN7, SEPTIN9, SERINC2, SERINC3, SERINC5, SERPINB2, SERPINB7, SERPINE1, SERPINF1, SERPING1, SESN1, SESN2, SET, SF3B6, SFPQ, SFRP1, SGIP1, SGK1, SGO1, SGO2, SGSH, SH3RF1, SH3TC2, SHANK2, SHC1, SHF, SHROOM2, SIDT2, SIL1, SIRT2, SIX1, SKA3, SKIC2, SKIL, SLC10A3, SLC12A4, SLC16A2, SLC16A4, SLC17A5, SLC17A9, SLC20A1, SLC22A4, SLC25A40, SLC26A11, SLC2A10, SLC35C1, SLC35E1, SLC35G2, SLC36A1, SLC38A12, SLC38A7, SLC39A13, SLC41A1, SLC44A2, SLC4A11, SLC4A2, SLC52A2, SLC75A1, SLC7A2, SLC9A1, SLC9A7, SLC9B2, SLK, SMAD1, SMC2, SMC3, SMC4, SMC6, SMCHD1, SMPD1, SMURF2, SNPH, SNRPD1, SNRPG, SNRPN, SNX29, SORL1, SOX11, SOX4, SOX9, SP3, SPAG5, SPARC, SPATA18, SPC25, SPDL1, SPHK1, SPON2, SPRED3, SPRY4, SPTAN1, SRFBP1, SRSF3, SRSF4, SSH3, SSRP1, ST6GALNAC3, STAG2, STAT2, STC1, STEAP3, STIM1, STK38L, STMN1, STOM, STRBP, STX12, STXBP1, SUB1, SULF1, SULF2, SUMF2, SUN2, SUZ12, SVIP, SYNE2, SYNGR2, SYT12, SYTL2, SYTL3, TAF13, TAPBP, TBC1D2, TBKBP1, TBL1XR1, TCEA3, TCF21, TCF4, TCF7L1, TCIRG1, TCTA, TCTN2, TCTN3, TEAD4, TET3, TEX30, TFPI2, TGIF2, TGM2, THBS3, THOC2, THOC6, THSD1, TICRR, TIMP1, TK1, TLNRD1, TM7SF2, TM7SF3, TM9SF4, TMBIM1, TMEM102, TMEM106A, TMEM119, TMEM123, TMEM130, TMEM132B, TMEM175, TMEM184B, TMEM219, TMEM25, TMEM255B, TMEM39B, TMEM63A, TMEM63B, TMPO, TMSB15A, TMTC1, TMTC2, TMTC3, TNC, TNFAIP1, TNFAIP6, TNFRSF10A, TNFRSF10B, TNFRSF10C, TNFRSF10D, TNFRSF19, TNFSF18, TOB1, TOM1, TOM1L2, TOP2A, TP53I11, TP53I3, TP53INP1, TP53INP2, TPCN1, TPP1, TPR, TPRG1L, TPRKB, TPX2, TRA2B, TRAIP, TRAK1, TRANK1, TRAPPC14, TRIM22, TRIM55, TRIP13, TRMT10A, TRNP1, TRO, TROAP, TRPM4, TRPV2, TSPAN10, TSPAN13, TSPAN18, TSPAN2, TSPAN9, TTC33, TTK, TUBA4A, TUBB2A, TUBG2, TWF1, TWIST1, TYW3, UBA6, UBALD2, UBE2C, UBE2D1, UBE2S, UBE2T, UCHL5, UHRF1, ULBP2, UNC13B, UNC5C, UNC93B1, USP1, USP16, USP28, VAMP2, VAT1, VAT1L, VCAM1, VCP, VEGFA, VEGFC, VPS13A, VPS13C, VPS50, VPS9D1, VRK1, VSIR, VWA5A, VWCE, WASHC4, WBP2, WEE1, WIPI1, WNK4, WNT16, WNT2, WNT5B, WNT7B, WWC1, XYLT2, YEATS4, YIPF3, YPEL2, ZBTB11, ZBTB14, ZBTB4, ZBTB41, ZBTB47, ZBTB7B, ZC3H15, ZDHHC5, ZDHHC9, ZEB1, ZGRF1, ZMAT3, ZMYM1, ZNF146, ZNF22, ZNF267, ZNF292, ZNF300, ZNF395, ZNF503, ZNF519, ZNF638, ZNF644, ZNF678, ZNF680, ZNF853, ZNF92, ZNF93, ZSCAN18, ZWINT
Column: 41467_2025_57229_MOESM3_ESM.xlsx-MDM2i_IMR90_DE-gene_symbol_3

Genes (75): ADAMTS1, ANO1, ANXA4, APOBEC3C, BTG2, BUB1B, C7, CASS4, CAVIN2, CCND2, CDKN1A, CDKN2A, CEMIP, CLDN1, CMBL, COL14A1, COL7A1, DDB2, DES, DGKA, EDA2R, EGR2, ELN, ELOVL2, EPS8L2, FAS, FBXO44, GDF15, GPER1, GPRC5A, H2AC6, HHIP, HMGB2, HSPB8, KDELR3, KRT19, KRT34, KRT7, KRTAP1-5, KRTAP2-3, LYNX1, MAMDC2, MLLT11, MYH10, MYH11, NAV2, NIPAL3, NME3, P3H2, PAPPA, PHLDA3, PIM1, PSG4, PSG5, PTGIS, RASL12, RDH10, RPS27L, SFRP1, SLC20A1, SLC7A2, SPATA18, STOM, TFPI2, TNC, TNFRSF10B, TNFRSF10C, TNFRSF10D, TRIM22, TRNP1, TSPAN2, VCAM1, VWA5A, WNT16, WNT7B
Column: 41467_2025_57229_MOESM3_ESM.xlsx-MDM2i_IMR90_DE-PHDM_P; 41467_2025_57229_MOESM3_ESM.xlsx-MDM2i_IMR90_DE-gene_symbol_4

Paper: PMC11882782 (part 1 of 3)
